Source: Rummagene, which extracts columns of genes from supplementary tables. Genes are given as human symbols even where the study used another organism, and not in the table's order.

Genes (716): ABCD4, ABHD6, ABL1, ACAP1, ACO2, ACSL6, ACSS2, ADAM15, ADO, AHI1, AIM2, AKAP11, AKAP19, ALDH16A1, ALKAL2, ALKBH5, ALOX15, AMH, ANKH, ANKRD11, ANKRD50, ANKRD55, ANXA6, AP3S2, APEH, APOBEC3G, APOLD1, ARAP2, ARHGAP15, ARHGAP27, ARHGAP31, ARIH2, ARL3, ARL4D, ARPC2, ASCC2, ASXL1, ATAD3A, ATG9B, ATL3, ATP13A2, ATP23, ATP2A3, ATP5F1D, ATXN2, ATXN7, AUTS2, AVIL, B3GALT6, B3GNT2, BAG2, BCL2L11, BCL2L12, BCO2, BEND4, BICD2, BLK, BLTP3A, BNC2, BRD7, BRD8, BRIP1, BRSK1, BSN, CALHM6, CALM1, CALM3, CAMLG, CAMTA2, CAPG, CARD9, CARMIL1, CASC3, CASKIN2, CASP8, CAST, CATIP, CBLL1, CBX3, CCDC116, CCDC122, CCDC18, CCDC50, CCDC66, CCDC88B, CCDC90B, CCL2, CCNT2, CCNY, CCR1, CCR10, CCR3, CCR6, CCR9, CCRL2, CD101, CD180, CD274, CD28, CD3G, CD40, CD58, CD81, CD84, CD86, CDC42BPG, CDC50A, CDH23, CDK2, CDKN1A, CENPE, CENPP, CENPW, CEP152, CFAP276, CFDP1, CFLAR, CHMP1A, CISD1, CLCN7, CLDN15, CLEC16A, CLEC18C, CMTM3, CNOT9, COMMD7, COPS3, COPS6, COPS7A, COPZ2, COQ9, COX15, CPEB4, CRELD2, CRTC3, CTLA4, CTSB, CTSF, CTSS, CUL2, CXCL16, CXCL5, CXCR6, CXXC5, CYBC1, CYP4V2, DAGLB, DAP, DBN1, DCBLD1, DCLRE1B, DCXR, DEAF1, DELE1, DFFA, DGAT1, DGKD, DGKQ, DIP2B, DIXDC1, DLD, DLL1, DLX4, DMWD, DNA2, DNAJC8, DNASE1L3, DOCK7, DOK4, DONSON, DPY19L1, DR1, DRC4, DRC7, DRD4, DSE, DVL3, EBAG9, ECM1, EDEM2, EDN3, EFNA3, EGR2, EIF2B4, ELMO3, ELOVL7, ENPP4, EPN2, EPS8L2, ERAP1, ERAP2, ERBB3, ERI1, ESPN, ETFA, ETS2, ETV7, EVI5, EXOC2, EZH2, FADS1, FADS2, FAM114A1, FAM135A, FAM167A, FAU, FBRS, FCGR3A, FCGR3B, FCHO2, FCRL3, FDFT1, FFAR3, FGF9, FIBP, FKRP, FMN1, FMNL2, FOXN2, FSCN1, FZD2, GAB2, GALC, GART, GATAD1, GATAD2A, GATAD2B, GBA1, GDAP1, GDPD3, GINS1, GINS3, GIT1, GMEB2, GNA12, GNB2, GNG8, GPR146, GPR25, GPR35, GPSM1, GSDMA, GSDMB, GSDME, GSTM2, GSTO2, H2AZ1, HEATR3, HERC2, HIBADH, HINT1, HM13, HOXA3, HOXB2, HPCAL1, HPCAL4, HROB, HSD17B13, HSD3B7, HYCC2, ICAM5, ICOS, IFNGR2, IFT74, IKZF3, IKZF4, IL12RB1, IL12RB2, IL15RA, IL17RE, IL1R2, IL27, IL6R, ILRUN, INPP1, INPP5B, INPP5D, INTS11, INVS, IPO4, IQGAP2, IRAK1BP1, IRF2BP2, IRF5, IRF6, IRGM, ISYNA1, ITGA4, ITGA6, ITGAD, ITPRIPL1, JAG1, JAK2, JMJD8, JPT1, JUND, KCNQ5, KCTD15, KCTD20, KDM2B, KIAA1143, KIF1B, KIF2C, KLHDC1, KLRG1, KMT5C, KPNB1, KRI1, KRT10, KRTCAP3, LAMB1, LAMB2, LANCL2, LARP1, LGMN, LGR4, LIMA1, LITAF, LPAR2, LRP6, LRRC23, LRRC37A2, LRRN1, LSM4, LY75, LYST, LYZ, LZTFL1, MACIR, MAML1, MAML3, MANBA, MANEA, MAP1LC3A, MAP3K7, MAP3K8, MARS1, MDH1, ME2, ME3, MED13L, METTL27, METTL2B, MFHAS1, MFSD6, MGAT3, MGAT5, MIF4GD, MKRN1, MLC1, MMEL1, MMP24, MMP9, MPI, MPV17L2, MRI1, MRPL20, MRPL50, MSRA, MTCH1, MTO1, MTX1, MUC20, NAA25, NAAA, NAB1, NADSYN1, NAGLU, NARS2, NAT10, NBAS, NCF2, NCLN, NCSTN, NDFIP1, NDUFA13, NDUFAF1, NDUFAF3, NECAP2, NEMP2, NEXN, NFE2L3, NFKB1, NHLH1, NHLRC3, NICN1, NINJ2, NKD1, NLRP12, NOD2, NOL4L, NPEPPS, NRBP1, NSD1, NT5C2, NT5DC2, NTN5, NUCKS1, NUP35, NUP43, OAS3, OIP5, OPRL1, ORMDL3, OS9, OSBP, OSBPL11, OTUD3, P2RY14, P4HA2, PADI2, PADI4, PARK7, PCM1, PCNX1, PDCD5, PDE7B, PDGFRB, PDHX, PELP1, PEX13, PGGT1B, PGPEP1, PHACTR4, PHF19, PHF5A, PHLPP2, PIGG, PIGX, PKN3, PLBD1, PLCG1, PLCL1, PLEKHG5, PLEKHH2, PLEKHJ1, PLOD1, PLTP, POLB, POLR1A, POLR2C, POLR2E, PPA2, PPARG, PPIF, PPIP5K2, PPM1G, PPM1M, PPP1R3D, PPP2R3C, PPP5C, PRIM1, PRKAA1, PRKCB, PRMT2IP, PRR14, PRX, PSMB6, PSMB7, PSMC5, PSMD13, PSMG2, PTGIR, PTPA, PTPN11, PTPN2, PTPN22, PTPRC, PTRH2, PTTG1, PUS10, PVALB, PXK, PYM1, QRICH1, RAB24, RAB27A, RAB29, RAB4B, RAB5B, RABGAP1L, RAC2, RASIP1, RBL2, RBM34, RBM6, RCC2, RCCD1, RCHY1, RECQL, RER1, RERE, REXO2, RFT1, RGS14, RHD, RHOA, RIC1, RIF1, RIN3, RIT1, RLN2, RMI1, RNASET2, RNF123, RNF125, RNF169, RNF40, RNF43, RNFT1, RPAIN, RPL3, RPP14, RPRD2, RPS14, RPS26, RPS6KA4, RRBP1, RSF1, RSPH3, RTF1, RTKN2, S100A12, S1PR4, SAMD4A, SATB2, SAXO6, SCAMP1, SCAMP5, SEC14L3, SEC16A, SELENOW, SELP, SENP6, SEPHS2, SEPTIN2, SEPTIN8, SEPTIN9, SERINC1, SERPINC1, SF3A3, SFN, SFXN4, SGF29, SGSM3, SH2B3, SH3GLB2, SHC1, SKAP2, SLAMF6, SLC20A2, SLC22A4, SLC22A5, SLC25A39, SLC2A4RG, SLC36A1, SLC39A13, SLC41A1, SLC44A1, SLC45A4, SLC60A2, SMAD4, SMARCC2, SMG7, SMPDL3B, SMUG1, SNRPC, SNX11, SNX16, SNX18, SNX20, SNX27, SNX30, SOCS1, SP110, SP140, SP140L, SP2, SPAST, SPATA2L, SPHK1, SPMIP8, SPNS1, SPPL3, SPTLC2, SRSF3, ST3GAL1, STAP1, STAT3, STAT5B, STIMATE, STK38, STK40, STMN3, STX1B, SUCLG1, SULT1A1, SUOX, SUPT4H1, SUPT7L, SWAP70, SYNGR1, TACC1, TARS2, TBC1D14, TBXAS1, TCAF1, TCTA, TCTN2, TEF, TESK2, TGFBR2, THBS3, TIMP2, TMED10, TMED5, TMEM127, TMEM170A, TMEM171, TMEM273, TMEM50B, TMEM71, TMEM80, TMPRSS3, TMTC1, TNFRSF10A, TNFRSF10B, TNFRSF18, TNFRSF8, TNFSF4, TNFSF8, TNIP1, TNPO3, TNRC6A, TOM1, TOMM34, TP53INP2, TPPP, TRABD, TRIM46, TRIM59, TRIM61, TRIM65, TRIM8, TSC1, TSFM, TSHR, TSPAN14, TSPAN32, TSPO, TST, TTC21A, TTC24, TTC5, TTC9C, TUBA1B, TUBD1, TUBGCP2, TUFM, TYW3, U2AF1, UBA7, UBASH3A, UBE2L3, UFC1, URM1, USP3, USP4, USP53, UTP4, UTS2, VAMP5, VHL, VPS26B, VPS37C, WDR37, WDR6, XPNPEP3, XRCC6, YIPF2, YPEL3, YPEL5, YWHAG, ZBTB10, ZBTB38, ZBTB46, ZBTB7A, ZC3H12D, ZC3HAV1, ZCRB1, ZDHHC1, ZFP36L2, ZFP90, ZGLP1, ZHX3, ZMIZ1, ZNF146, ZNF197, ZNF286A, ZNF296, ZNF3, ZNF318, ZNF444, ZNF483, ZNF501, ZNF587, ZNF610, ZNF615, ZNF641, ZNF689, ZNF740, ZNF76, ZNF768, ZNF875, ZNHIT1, ZSCAN21
Column: 41467_2024_48143_MOESM4_ESM.xlsx-Supplementary_Data_16-Unnamed_2

Genes (713): ABCD4, ABHD6, ABL1, ACAP1, ACO2, ACSL6, ACSS2, ADAM15, ADO, AHI1, AIM2, AKAP11, AKAP19, ALDH16A1, ALKAL2, ALKBH5, ALOX15, AMH, ANKH, ANKRD11, ANKRD50, ANKRD55, ANXA6, AP3S2, APEH, APOBEC3G, APOLD1, ARAP2, ARHGAP15, ARHGAP27, ARHGAP31, ARIH2, ARL4D, ARPC2, ASCC2, ASXL1, ATAD3A, ATG9B, ATL3, ATP13A2, ATP23, ATP2A3, ATP5F1D, ATXN2, ATXN7, AUTS2, AVIL, B3GALT6, B3GNT2, BAG2, BCL2L11, BCL2L12, BCO2, BEND4, BICD2, BLK, BLTP3A, BNC2, BRD7, BRD8, BRIP1, BRSK1, BSN, BTBD8, CALHM6, CALM1, CALM3, CAMLG, CAMTA2, CAPG, CARD9, CARMIL1, CASC3, CASKIN2, CASP8, CAST, CATIP, CBLL1, CBX3, CCDC116, CCDC122, CCDC18, CCDC50, CCDC66, CCDC88B, CCDC90B, CCL2, CCNT2, CCNY, CCR1, CCR10, CCR3, CCR6, CCR9, CCRL2, CD101, CD180, CD274, CD28, CD3G, CD40, CD58, CD81, CD84, CD86, CDC42BPG, CDC50A, CDH23, CDK2, CDKN1A, CENPE, CENPP, CENPW, CEP152, CFAP276, CFDP1, CFLAR, CHMP1A, CISD1, CLCN7, CLDN15, CLEC16A, CLEC18C, CMTM3, CNOT9, COMMD7, COPS3, COPS6, COPS7A, COPZ2, COQ9, COX15, CPEB4, CRELD2, CRTC3, CTLA4, CTSB, CTSF, CTSS, CUL2, CXCL16, CXCL5, CXCR6, CXXC5, CYBC1, CYP4V2, DAGLB, DALRD3, DAP, DBN1, DCBLD1, DCLRE1B, DCXR, DEAF1, DELE1, DFFA, DGAT1, DGKD, DGKQ, DIP2B, DIXDC1, DLD, DLL1, DLX4, DMWD, DNA2, DNAJC8, DNASE1L3, DOCK7, DOK4, DONSON, DPY19L1, DR1, DRC4, DRC7, DRD4, DSE, DVL3, EBAG9, ECM1, EDEM2, EDN3, EFNA3, EGR2, EIF2B4, ELMO3, ELOVL7, ENPP4, EPN2, EPS8L2, ERAP1, ERAP2, ERBB3, ERI1, ESPN, ETFA, ETS2, ETV7, EVI5, EXOC2, EZH2, FADS1, FADS2, FAM114A1, FAM135A, FAM167A, FAU, FBRS, FCGR3A, FCGR3B, FCHO2, FCRL3, FDFT1, FFAR3, FGF9, FIBP, FKRP, FMN1, FMNL2, FOXN2, FSCN1, FZD2, GAB2, GALC, GART, GATAD1, GATAD2A, GATAD2B, GBA1, GDAP1, GDPD3, GINS1, GINS3, GIT1, GMEB2, GNA12, GNB2, GNG8, GPR146, GPR25, GPR35, GPSM1, GSDMA, GSDMB, GSDME, GSTM2, GSTO2, H2AZ1, HEATR3, HERC2, HIBADH, HINT1, HM13, HOXA3, HOXB2, HPCAL1, HPCAL4, HROB, HSD17B13, HSD3B7, HYCC2, ICAM5, ICOS, IFNGR2, IFT74, IKZF3, IKZF4, IL12RB1, IL12RB2, IL15RA, IL17RE, IL1R2, IL27, IL6R, ILRUN, INPP1, INPP5B, INPP5D, INTS11, INVS, IPO4, IQGAP2, IRAK1BP1, IRF2BP2, IRF5, IRF6, IRGM, ISYNA1, ITGA4, ITGA6, ITGAD, ITPRIPL1, JAG1, JAK2, JMJD8, JPT1, JUND, KCNQ5, KCTD15, KCTD20, KDM2B, KIAA1143, KIF1B, KIF2C, KLHDC1, KLRG1, KMT5C, KPNB1, KRI1, KRT10, KRTCAP3, LAMB1, LAMB2, LANCL2, LARP1, LGMN, LGR4, LIMA1, LITAF, LPAR2, LRP6, LRRC23, LRRC37A2, LRRN1, LY75, LYST, LYZ, LZTFL1, MACIR, MAML1, MAML3, MANBA, MANEA, MAP1LC3A, MAP3K7, MAP3K8, MDH1, ME2, ME3, MED13L, METTL27, METTL2B, MFHAS1, MFSD6, MGAT3, MGAT5, MIF4GD, MKRN1, MLC1, MMEL1, MMP24, MMP9, MPI, MPV17L2, MRI1, MRPL20, MRPL50, MSRA, MTCH1, MTO1, MTX1, MUC20, NAA25, NAAA, NAB1, NADSYN1, NAGLU, NARS2, NAT10, NBAS, NBL1, NCF2, NCLN, NCSTN, NDFIP1, NDUFA13, NDUFAF1, NDUFAF3, NECAP2, NEMP2, NEXN, NFE2L3, NFKB1, NHLH1, NHLRC3, NICN1, NINJ2, NKD1, NLRP12, NOD2, NOL4L, NPEPPS, NRBP1, NSD1, NT5C2, NT5DC2, NTN5, NUCKS1, NUP35, NUP43, OAS3, OIP5, OPRL1, ORMDL3, OS9, OSBP, OSBPL11, OTUD3, P2RY14, P4HA2, PADI2, PADI4, PARK7, PCM1, PCNX1, PDCD5, PDE7B, PDGFRB, PDHX, PELP1, PEX13, PGGT1B, PGPEP1, PHACTR4, PHF19, PHF5A, PHLPP2, PIGG, PIGX, PKN3, PLBD1, PLCG1, PLCL1, PLEKHG5, PLEKHH2, PLEKHJ1, PLOD1, PLTP, POLB, POLR1A, POLR2C, POLR2E, PPA2, PPARG, PPIF, PPIP5K2, PPM1G, PPM1M, PPP1R3D, PPP2R3C, PPP5C, PRIM1, PRKAA1, PRKCB, PRMT2IP, PRR14, PRX, PSMB6, PSMB7, PSMC5, PSMD13, PSMG2, PTGIR, PTPA, PTPN11, PTPN2, PTPN22, PTPRC, PTRH2, PTTG1, PUS10, PVALB, PXK, PYM1, QRICH1, RAB24, RAB27A, RAB29, RAB4B, RAB5B, RABGAP1L, RAC2, RASIP1, RBL2, RBM34, RBM6, RCC2, RCCD1, RCHY1, RECQL, RER1, RERE, REXO2, RFT1, RGS14, RHD, RHOA, RIC1, RIF1, RIN3, RIT1, RLN2, RMI1, RNASET2, RNF123, RNF125, RNF169, RNF40, RNF43, RNFT1, RPAIN, RPL3, RPP14, RPRD2, RPS14, RPS26, RPS6KA4, RRBP1, RSF1, RSPH3, RTF1, RTKN2, S100A12, S1PR4, SAMD4A, SATB2, SAXO6, SCAMP1, SCAMP5, SEC14L3, SEC16A, SELENOW, SELP, SENP6, SEPHS2, SERINC1, SERPINC1, SF3A3, SFN, SFXN4, SGF29, SGSM3, SH2B3, SH3GLB2, SHC1, SKAP2, SLAMF6, SLC20A2, SLC22A4, SLC22A5, SLC25A39, SLC2A4RG, SLC36A1, SLC39A13, SLC41A1, SLC44A1, SLC45A4, SLC60A2, SMAD4, SMARCC2, SMG7, SMPDL3B, SMUG1, SNRPC, SNX11, SNX16, SNX18, SNX20, SNX27, SNX30, SOCS1, SP110, SP140, SP140L, SP2, SPAST, SPATA2L, SPHK1, SPMIP8, SPNS1, SPPL3, SPTLC2, SRSF3, ST3GAL1, STAP1, STAT3, STAT5B, STIMATE, STK38, STK40, STMN3, STX1B, SUCLG1, SULT1A1, SUOX, SUPT4H1, SUPT7L, SWAP70, SYNGR1, TACC1, TARS2, TBC1D14, TBXAS1, TCAF1, TCTA, TCTN2, TEF, TESK2, TGFBR2, THBS3, TIMP2, TMED10, TMED5, TMEM127, TMEM170A, TMEM171, TMEM273, TMEM50B, TMEM71, TMEM80, TMPRSS3, TMTC1, TNFRSF10A, TNFRSF10B, TNFRSF18, TNFRSF8, TNFSF4, TNFSF8, TNIP1, TNPO3, TNRC6A, TOM1, TOMM34, TP53INP2, TPPP, TRABD, TRIM46, TRIM59, TRIM61, TRIM65, TRIM8, TSC1, TSFM, TSHR, TSPAN14, TSPAN32, TSPO, TST, TTC21A, TTC24, TTC5, TTC9C, TUBA1B, TUBD1, TUBGCP2, TUFM, TYW3, U2AF1, UBA7, UBASH3A, UBE2L3, UFC1, URM1, USP3, USP4, USP53, UTP4, UTS2, VAMP5, VHL, VPS26B, VPS37C, WDR37, WDR6, XPNPEP3, XRCC6, YIPF2, YPEL3, YPEL5, YWHAG, ZBTB10, ZBTB38, ZBTB46, ZBTB7A, ZC3H12D, ZC3HAV1, ZCRB1, ZDHHC1, ZFP36L2, ZFP90, ZGLP1, ZHX3, ZMIZ1, ZNF146, ZNF197, ZNF286A, ZNF296, ZNF3, ZNF318, ZNF444, ZNF483, ZNF501, ZNF587, ZNF610, ZNF615, ZNF641, ZNF689, ZNF740, ZNF76, ZNF768, ZNF875, ZNHIT1, ZSCAN21
Column: 41467_2024_48143_MOESM4_ESM.xlsx-Supplementary_Data_16-Unnamed_3

Genes (759): ABCD4, ABHD11, ABHD6, ABL1, ACAP1, ACO2, ACSL6, ACSS2, ADAM15, ADO, AHI1, AIM2, AKAP19, ALDH16A1, ALKAL2, ALKBH5, ALOX15, AMH, ANKH, ANKRD11, ANKRD50, ANKRD55, ANXA6, AP3S2, APEH, APOBEC3G, APOLD1, ARAP2, ARHGAP15, ARHGAP27, ARHGAP31, ARIH2, ARL3, ARL4D, ARPC2, ARRB2, ASCC2, ASXL1, ATAD3A, ATG9B, ATL3, ATP13A2, ATP23, ATP2A1, ATP2A3, ATP5F1D, ATP6V0A2, ATP6V1F, ATXN2, ATXN7, AUTS2, B3GALT6, B3GNT2, BAG2, BCKDK, BCL2L11, BCL2L12, BCO2, BEND4, BICD2, BLK, BLTP3A, BNC2, BRD7, BRD8, BRIP1, BRSK1, BSN, CALHM6, CALM1, CALM3, CAMLG, CAMTA2, CAPG, CARD9, CARMIL1, CASC3, CASKIN2, CASP8, CAST, CATIP, CAVIN1, CBLL1, CBX3, CCDC116, CCDC122, CCDC154, CCDC18, CCDC50, CCDC66, CCDC88B, CCDC90B, CCL2, CCNT2, CCNY, CCR1, CCR10, CCR6, CCR9, CCRL2, CD101, CD180, CD274, CD28, CD3G, CD40, CD58, CD81, CD84, CD86, CDC42BPG, CDC50A, CDH23, CDHR5, CDK2, CENPE, CENPP, CENPW, CEP152, CFAP276, CFDP1, CFLAR, CHMP1A, CISD1, CLCN7, CLDN15, CLEC16A, CMTM3, CNOT9, COMMD7, COPS3, COPS6, COPS7A, COPZ2, COQ9, COX15, CPEB4, CRELD2, CRTC3, CSDC2, CTLA4, CTSB, CTSF, CTSS, CTSW, CUL2, CXCL16, CXCL5, CXCR6, CXXC5, CYBC1, CYP4V2, DAGLB, DAP, DAP3, DBN1, DCBLD1, DCLRE1B, DCXR, DEAF1, DEF8, DELE1, DFFA, DGAT1, DGKD, DGKQ, DIP2B, DIXDC1, DLD, DLL1, DLX4, DMWD, DNA2, DNAJC8, DNASE1L3, DOCK7, DOK4, DONSON, DPY19L1, DR1, DRC4, DRC7, DRD4, DSE, DSTN, DVL3, EBAG9, ECM1, EDEM2, EDN3, EFNA3, EGR2, EIF2B4, ELMO3, ELOVL7, ENPP4, ENTR1, EPHB4, EPN2, EPS8L2, ERAP1, ERAP2, ERBB3, ERI1, ESPN, ETFA, ETS2, ETV7, EVI5, EXOC2, EZH2, FADS1, FADS2, FAM114A1, FAM135A, FAM167A, FAU, FBRS, FBXL22, FCGR2B, FCGR3A, FCGR3B, FCHO2, FCRL3, FDFT1, FFAR3, FGF9, FIBP, FIS1, FKRP, FMN1, FMNL2, FOXN2, FSCN1, FZD2, GAB2, GALC, GART, GATAD1, GATAD2A, GATAD2B, GBA1, GDAP1, GDPD3, GINS1, GINS3, GIT1, GMEB2, GNA12, GNAI2, GNB2, GNG8, GPR146, GPR25, GPR35, GPSM1, GSDMA, GSDMB, GSDME, GSTM2, GSTO2, H2AZ1, HCK, HEATR3, HERC2, HIBADH, HIBCH, HM13, HOXA2, HOXA3, HOXB2, HPCAL1, HPCAL4, HSD17B13, HSD3B7, HYCC2, ICAM5, ICOS, IFNGR2, IFT74, IKZF3, IKZF4, IL12RB1, IL12RB2, IL15RA, IL17RE, IL1R2, IL23A, IL27, IL4, IL6R, ILRUN, INPP1, INPP5B, INPP5D, INTS11, INVS, IPO4, IQCN, IQGAP2, IRAK1BP1, IRF2BP2, IRF5, IRF6, IRGM, ISYNA1, ITGA4, ITGA6, ITGAD, ITPRIPL1, JAG1, JAK2, JMJD8, JPT1, JUND, KCNQ5, KCTD15, KCTD20, KDM2B, KIAA1143, KIF1B, KIF2C, KLHDC1, KLHDC8B, KLRG1, KMT5C, KPNB1, KRI1, KRT10, KRTCAP3, LAMB1, LAMB2, LANCL2, LARP1, LGMN, LGR4, LIMA1, LITAF, LPAR2, LRP6, LRRC23, LRRC37A2, LRRN1, LSM4, LY75, LYSMD1, LYST, LYZ, LZTFL1, MACIR, MAGOHB, MAML1, MAML3, MANBA, MANEA, MAP1LC3A, MAP3K7, MAP3K8, MARS1, MDH1, ME2, ME3, MED13L, METTL27, METTL2B, MFHAS1, MFSD6, MGAT3, MGAT5, MIF4GD, MKRN1, MLC1, MMEL1, MMP24, MMP9, MPI, MPV17L2, MRI1, MRPL20, MRPL50, MSRA, MTO1, MTX1, MUC20, NAA25, NAAA, NAB1, NADSYN1, NAGLU, NARS2, NAT10, NBAS, NCF2, NCLN, NCSTN, NDFIP1, NDUFA13, NDUFAF1, NDUFAF3, NECAP2, NEIL2, NEMP2, NEXN, NFE2L3, NFKB1, NHLH1, NHLRC3, NICN1, NINJ2, NKD1, NLRP12, NOD2, NOL4L, NPEPPS, NRBP1, NSD1, NT5C2, NT5DC2, NTN5, NUCKS1, NUP35, NUP43, OAS3, OIP5, OPRL1, ORMDL3, OS9, OSBP, OSBPL11, OTUD3, P2RY14, P4HA2, PADI2, PADI4, PARK7, PCM1, PCNX1, PDCD5, PDE7B, PDGFB, PDGFRB, PDHX, PELP1, PEX13, PGAP3, PGGT1B, PGPEP1, PHACTR4, PHF19, PHF5A, PHLPP2, PIGG, PIGX, PKN3, PLBD1, PLCG1, PLCL1, PLEKHG5, PLEKHH2, PLEKHJ1, PLOD1, PLTP, PM20D1, PMM1, POLB, POLR1A, POLR2C, POLR2E, PPA2, PPARG, PPIF, PPIL2, PPIP5K2, PPM1G, PPM1M, PPP1R3D, PPP2R3C, PPP5C, PRIM1, PRKAA1, PRKCB, PRMT2IP, PRR14, PRSS36, PRX, PSMB6, PSMB7, PSMC5, PSMD13, PSMG2, PTGIR, PTPA, PTPN11, PTPN2, PTPN22, PTPRC, PTRH2, PTTG1, PUS10, PVALB, PXK, PYM1, RAB24, RAB27A, RAB29, RAB4B, RAB5B, RABGAP1L, RAC2, RAF1, RASIP1, RBL2, RBM34, RBM6, RCC2, RCCD1, RCHY1, RECQL, RER1, RERE, REXO2, RFT1, RGS14, RHD, RHOA, RIC1, RIF1, RIN3, RIT1, RLN2, RMI1, RNASET2, RNF123, RNF125, RNF169, RNF40, RNF43, RNFT1, RPAIN, RPL3, RPP14, RPRD2, RPS14, RPS26, RPS6KA2, RPS6KA4, RRBP1, RSF1, RSPH3, RTF1, RTKN2, S100A12, S1PR4, SAMD4A, SATB2, SAXO6, SCAMP1, SCAMP5, SEC14L3, SEC16A, SELENOW, SELP, SENP6, SEPHS2, SEPTIN2, SEPTIN8, SEPTIN9, SERINC1, SERPINC1, SF3A3, SFN, SFXN4, SGF29, SGSM3, SH2B3, SH3GLB2, SHC1, SKAP2, SLC12A4, SLC20A2, SLC22A4, SLC22A5, SLC25A39, SLC26A1, SLC2A4RG, SLC36A1, SLC39A13, SLC41A1, SLC44A1, SLC45A4, SLC60A2, SMAD4, SMARCC2, SMARCD1, SMG7, SMPDL3B, SMUG1, SNRPC, SNX11, SNX16, SNX18, SNX20, SNX27, SNX30, SOCS1, SP110, SP140, SP140L, SP2, SPAST, SPATA2L, SPG7, SPHK1, SPMIP8, SPNS1, SPPL3, SPTLC2, SRP54, SRSF3, SSU72, ST3GAL1, STAP1, STARD3, STAT3, STAT5B, STIMATE, STK38, STK40, STMN3, STX1B, SUCLG1, SULT1A1, SULT1A2, SUOX, SUPT4H1, SUPT7L, SWAP70, SYNGR1, TACC1, TARS2, TBC1D14, TBXAS1, TCAF1, TCTN2, TEF, TESK2, TFR2, TGFBR2, THBS3, TIMP2, TM9SF4, TMBIM1, TMED10, TMED5, TMEM127, TMEM170A, TMEM171, TMEM273, TMEM50B, TMEM71, TMEM80, TMPRSS3, TMTC1, TNFRSF10A, TNFRSF10B, TNFRSF14, TNFRSF18, TNFRSF8, TNFSF4, TNFSF8, TNIP1, TNPO3, TNRC6A, TOM1, TOMM34, TP53INP2, TPPP, TRABD, TRIM46, TRIM59, TRIM61, TRIM65, TRIM8, TSC1, TSFM, TSHR, TSNAXIP1, TSPAN32, TSPO, TSPOAP1, TST, TTC21A, TTC24, TTC5, TTC9C, TUBA1B, TUBD1, TUBGCP2, TUFM, TYW3, U2AF1, UBA7, UBASH3A, UBE2L3, UFC1, URM1, USP3, USP4, USP53, UTP4, UTS2, VAMP5, VHL, VPS26B, VPS37C, WDR37, WDR6, XPNPEP3, XRCC6, YIPF2, YJEFN3, YPEL3, YPEL5, YWHAG, ZBTB10, ZBTB38, ZBTB46, ZBTB7A, ZC3H12D, ZC3HAV1, ZCRB1, ZDHHC1, ZFP36L2, ZFP90, ZGLP1, ZHX3, ZMIZ1, ZNF146, ZNF197, ZNF286A, ZNF296, ZNF3, ZNF318, ZNF444, ZNF483, ZNF501, ZNF561, ZNF587, ZNF610, ZNF615, ZNF641, ZNF689, ZNF740, ZNF76, ZNF768, ZNF846, ZNF875, ZNHIT1, ZSCAN21
Column: 41467_2024_48143_MOESM4_ESM.xlsx-Supplementary_Data_16-Unnamed_6

Genes (756): ABCD4, ABHD11, ABHD6, ABL1, ACAP1, ACO2, ACSL6, ACSS2, ADAM15, ADO, AHI1, AIM2, AKAP19, ALDH16A1, ALKAL2, ALKBH5, ALOX15, AMH, ANKH, ANKRD11, ANKRD50, ANKRD55, ANXA6, AP3S2, APEH, APOBEC3G, APOLD1, ARAP2, ARHGAP15, ARHGAP27, ARHGAP31, ARIH2, ARL4D, ARPC2, ARRB2, ASCC2, ASXL1, ATAD3A, ATG9B, ATL3, ATP13A2, ATP23, ATP2A1, ATP2A3, ATP5F1D, ATP6V0A2, ATP6V1F, ATXN2, ATXN7, AUTS2, B3GALT6, B3GNT2, BAG2, BCKDK, BCL2L11, BCL2L12, BCO2, BEND4, BICD2, BLK, BLTP3A, BNC2, BRD7, BRD8, BRIP1, BRSK1, BSN, BTBD8, CALHM6, CALM1, CALM3, CAMLG, CAMTA2, CAPG, CARD9, CARMIL1, CASC3, CASKIN2, CASP8, CAST, CATIP, CAVIN1, CBLL1, CBX3, CCDC116, CCDC122, CCDC154, CCDC18, CCDC50, CCDC66, CCDC88B, CCDC90B, CCL2, CCNT2, CCNY, CCR1, CCR10, CCR6, CCR9, CCRL2, CD101, CD180, CD274, CD28, CD3G, CD40, CD58, CD81, CD84, CD86, CDC42BPG, CDC50A, CDH23, CDHR5, CDK2, CENPE, CENPP, CENPW, CEP152, CFAP276, CFDP1, CFLAR, CHMP1A, CISD1, CLCN7, CLDN15, CLEC16A, CMTM3, CNOT9, COMMD7, COPS3, COPS6, COPS7A, COPZ2, COQ9, COX15, CPEB4, CRELD2, CRTC3, CSDC2, CTLA4, CTSB, CTSF, CTSS, CTSW, CUL2, CXCL16, CXCL5, CXCR6, CXXC5, CYBC1, CYP4V2, DAGLB, DALRD3, DAP, DAP3, DBN1, DCBLD1, DCLRE1B, DCXR, DEAF1, DEF8, DELE1, DFFA, DGAT1, DGKD, DGKQ, DIP2B, DIXDC1, DLD, DLL1, DLX4, DMWD, DNA2, DNAJC8, DNASE1L3, DOCK7, DOK4, DONSON, DPY19L1, DR1, DRC4, DRC7, DRD4, DSE, DSTN, DVL3, EBAG9, ECM1, EDEM2, EDN3, EFNA3, EGR2, EIF2B4, ELMO3, ELOVL7, ENPP4, ENTR1, EPHB4, EPN2, EPS8L2, ERAP1, ERAP2, ERBB3, ERI1, ESPN, ETFA, ETS2, ETV7, EVI5, EXOC2, EZH2, FADS1, FADS2, FAM114A1, FAM135A, FAM167A, FAU, FBRS, FBXL22, FCGR2B, FCGR3A, FCGR3B, FCHO2, FCRL3, FDFT1, FFAR3, FGF9, FIBP, FIS1, FKRP, FMN1, FMNL2, FOXN2, FSCN1, FZD2, GAB2, GALC, GART, GATAD1, GATAD2A, GATAD2B, GBA1, GDAP1, GDPD3, GINS1, GINS3, GIT1, GMEB2, GNA12, GNAI2, GNB2, GNG8, GPR146, GPR25, GPR35, GPSM1, GSDMA, GSDMB, GSDME, GSTM2, GSTO2, H2AZ1, HCK, HEATR3, HERC2, HIBADH, HIBCH, HM13, HOXA2, HOXA3, HOXB2, HPCAL1, HPCAL4, HSD17B13, HSD3B7, HYCC2, ICAM5, ICOS, IFNGR2, IFT74, IKZF3, IKZF4, IL12RB1, IL12RB2, IL15RA, IL17RE, IL1R2, IL23A, IL27, IL4, IL6R, ILRUN, INPP1, INPP5B, INPP5D, INTS11, INVS, IPO4, IQCN, IQGAP2, IRAK1BP1, IRF2BP2, IRF5, IRF6, IRGM, ISYNA1, ITGA4, ITGA6, ITGAD, ITPRIPL1, JAG1, JAK2, JMJD8, JPT1, JUND, KCNQ5, KCTD15, KCTD20, KDM2B, KIAA1143, KIF1B, KIF2C, KLHDC1, KLHDC8B, KLRG1, KMT5C, KPNB1, KRI1, KRT10, KRTCAP3, LAMB1, LAMB2, LANCL2, LARP1, LGMN, LGR4, LIMA1, LITAF, LPAR2, LRP6, LRRC23, LRRC37A2, LRRN1, LY75, LYSMD1, LYST, LYZ, LZTFL1, MACIR, MAGOHB, MAML1, MAML3, MANBA, MANEA, MAP1LC3A, MAP3K7, MAP3K8, MDH1, ME2, ME3, MED13L, METTL27, METTL2B, MFHAS1, MFSD6, MGAT3, MGAT5, MIF4GD, MKRN1, MLC1, MMEL1, MMP24, MMP9, MPI, MPV17L2, MRI1, MRPL20, MRPL50, MSRA, MTO1, MTX1, MUC20, NAA25, NAAA, NAB1, NADSYN1, NAGLU, NARS2, NAT10, NBAS, NBL1, NCF2, NCLN, NCSTN, NDFIP1, NDUFA13, NDUFAF1, NDUFAF3, NECAP2, NEIL2, NEMP2, NEXN, NFE2L3, NFKB1, NHLH1, NHLRC3, NICN1, NINJ2, NKD1, NLRP12, NOD2, NOL4L, NPEPPS, NRBP1, NSD1, NT5C2, NT5DC2, NTN5, NUCKS1, NUP35, NUP43, OAS3, OIP5, OPRL1, ORMDL3, OS9, OSBP, OSBPL11, OTUD3, P2RY14, P4HA2, PADI2, PADI4, PARK7, PCM1, PCNX1, PDCD5, PDE7B, PDGFB, PDGFRB, PDHX, PELP1, PEX13, PGAP3, PGGT1B, PGPEP1, PHACTR4, PHF19, PHF5A, PHLPP2, PIGG, PIGX, PKN3, PLBD1, PLCG1, PLCL1, PLEKHG5, PLEKHH2, PLEKHJ1, PLOD1, PLTP, PM20D1, PMM1, POLB, POLR1A, POLR2C, POLR2E, PPA2, PPARG, PPIF, PPIL2, PPIP5K2, PPM1G, PPM1M, PPP1R3D, PPP2R3C, PPP5C, PRIM1, PRKAA1, PRKCB, PRMT2IP, PRR14, PRSS36, PRX, PSMB6, PSMB7, PSMC5, PSMD13, PSMG2, PTGIR, PTPA, PTPN11, PTPN2, PTPN22, PTPRC, PTRH2, PTTG1, PUS10, PVALB, PXK, PYM1, RAB24, RAB27A, RAB29, RAB4B, RAB5B, RABGAP1L, RAC2, RAF1, RASIP1, RBL2, RBM34, RBM6, RCC2, RCCD1, RCHY1, RECQL, RER1, RERE, REXO2, RFT1, RGS14, RHD, RHOA, RIC1, RIF1, RIN3, RIT1, RLN2, RMI1, RNASET2, RNF123, RNF125, RNF169, RNF40, RNF43, RNFT1, RPAIN, RPL3, RPP14, RPRD2, RPS14, RPS26, RPS6KA2, RPS6KA4, RRBP1, RSF1, RSPH3, RTF1, RTKN2, S100A12, S1PR4, SAMD4A, SATB2, SAXO6, SCAMP1, SCAMP5, SEC14L3, SEC16A, SELENOW, SELP, SENP6, SEPHS2, SERINC1, SERPINC1, SF3A3, SFN, SFXN4, SGF29, SGSM3, SH2B3, SH3GLB2, SHC1, SKAP2, SLC12A4, SLC20A2, SLC22A4, SLC22A5, SLC25A39, SLC26A1, SLC2A4RG, SLC36A1, SLC39A13, SLC41A1, SLC44A1, SLC45A4, SLC60A2, SMAD4, SMARCC2, SMARCD1, SMG7, SMPDL3B, SMUG1, SNRPC, SNX11, SNX16, SNX18, SNX20, SNX27, SNX30, SOCS1, SP110, SP140, SP140L, SP2, SPAST, SPATA2L, SPG7, SPHK1, SPMIP8, SPNS1, SPPL3, SPTLC2, SRP54, SRSF3, SSU72, ST3GAL1, STAP1, STARD3, STAT3, STAT5B, STIMATE, STK38, STK40, STMN3, STX1B, SUCLG1, SULT1A1, SULT1A2, SUOX, SUPT4H1, SUPT7L, SWAP70, SYNGR1, TACC1, TARS2, TBC1D14, TBXAS1, TCAF1, TCTN2, TEF, TESK2, TFR2, TGFBR2, THBS3, TIMP2, TM9SF4, TMBIM1, TMED10, TMED5, TMEM127, TMEM170A, TMEM171, TMEM273, TMEM50B, TMEM71, TMEM80, TMPRSS3, TMTC1, TNFRSF10A, TNFRSF10B, TNFRSF14, TNFRSF18, TNFRSF8, TNFSF4, TNFSF8, TNIP1, TNPO3, TNRC6A, TOM1, TOMM34, TP53INP2, TPPP, TRABD, TRIM46, TRIM59, TRIM61, TRIM65, TRIM8, TSC1, TSFM, TSHR, TSNAXIP1, TSPAN32, TSPO, TSPOAP1, TST, TTC21A, TTC24, TTC5, TTC9C, TUBA1B, TUBD1, TUBGCP2, TUFM, TYW3, U2AF1, UBA7, UBASH3A, UBE2L3, UFC1, URM1, USP3, USP4, USP53, UTP4, UTS2, VAMP5, VHL, VPS26B, VPS37C, WDR37, WDR6, XPNPEP3, XRCC6, YIPF2, YJEFN3, YPEL3, YPEL5, YWHAG, ZBTB10, ZBTB38, ZBTB46, ZBTB7A, ZC3H12D, ZC3HAV1, ZCRB1, ZDHHC1, ZFP36L2, ZFP90, ZGLP1, ZHX3, ZMIZ1, ZNF146, ZNF197, ZNF286A, ZNF296, ZNF3, ZNF318, ZNF444, ZNF483, ZNF501, ZNF561, ZNF587, ZNF610, ZNF615, ZNF641, ZNF689, ZNF740, ZNF76, ZNF768, ZNF846, ZNF875, ZNHIT1, ZSCAN21
Column: 41467_2024_48143_MOESM4_ESM.xlsx-Supplementary_Data_16-Unnamed_7

Genes (206): ACP2, ACTA2, AHI1, ALDH3A2, ALOX5AP, ANAPC13, APOLD1, ARHGEF7, ASB16, ASNSD1, ATP23, ATP5MC1, ATP5MC3, ATP6V0A2, BCR, BLTP3A, C15orf40, C1R, C8orf58, CA2, CALHM6, CAMLG, CARS2, CBL, CCDC122, CCDC152, CD151, CDA, CENPW, CHI3L2, CHURC1, CNIH4, CPT1B, CTNNA1, CTSF, DCBLD2, DCTN5, DDX1, DEAF1, DIXDC1, DNAJC15, DNAJC18, EEF1AKMT2, EFCAB5, EFHB, EIF2B1, EIF2B2, EIPR1, ELP3, ENPP4, EPS8L2, ERAP2, ERCC3, EXOSC6, FADS2, FAHD1, FANCD2, FASTKD1, FIGNL1, FPGT, FTSJ3, GLIPR1, GPR180, GRHPR, GSDMB, GSTM4, HAUS4, HEATR3, HELLS, HLCS, HPGD, HROB, HSPBAP1, IGHMBP2, INCENP, INF2, INTS1, INVS, IPO8, ITGAE, ITGB2, KCNMB3, KHK, KIF5B, L3MBTL3, LIAT1, LIG3, LNPK, LONP2, LPCAT1, LSM7, LXN, MAPK3, MAPK8IP1, MARK4, MCEE, METTL2B, MIIP, MIS12, MORN3, MPHOSPH6, MPHOSPH8, MPPE1, MRPL10, MTCH1, MTMR6, NAT14, NCK2, NECAP2, NME1, NSA2, NT5DC2, NTAQ1, NUDT2, PADI4, PAFAH1B2, PAM, PARP10, PCMTD1, PCYOX1L, PILRB, PITPNC1, PLA2G4C, PLA2G6, POFUT3, POLR1D, PPP1CB, PPWD1, PRR4, PSMD13, PSPH, PTK6, QRSL1, RAB29, RBL2, RBM43, RBM6, RBMS2, RCBTB1, RETSAT, REV1, RHD, RIF1, RNASEH2C, RNASET2, ROBO3, RPL14, RPL8, RPTOR, RTL6, S100B, SACM1L, SARS2, SCFD1, SCYL3, SEMA4A, SERPINB8, SESTD1, SFT2D1, SIRAL2, SLC22A5, SLC25A24, SLC36A1, SLC4A1AP, SNX19, SPATA20, SRP72, SRR, STON1, STOX1, STX2, TAF1B, TAFA2, TBC1D1, TCTN2, TMED6, TMEM170B, TMEM176B, TMEM18, TMEM50B, TMEM97, TNNT3, TSGA10, TUFM, UBA7, UBE2Z, ULK4, URB1, USP53, UTP18, WARS1, XRRA1, YTHDC2, ZFP28, ZNF257, ZNF266, ZNF429, ZNF493, ZNF736, ZNF76, ZNF786, ZNF790, ZNF846, ZNG1A, ZNG1B, ZP3
Column: 41467_2024_48143_MOESM4_ESM.xlsx-Supplementary_Data_18-Unnamed_1

Paper: PMC11519974
